Paper: PMC5221814
Source: Rummagene, which extracts columns of genes from supplementary tables. Genes are given as human symbols even where the study used another organism, and not in the table's order.

Column: pone.0168870.s001.xlsx-Fat-Unnamed_1
Caption: was predicted as an upstream regulator for THADA rs12478601 variant carriers (p = 3X10-6; **S1 Table**)  Upstream regulators identified in adipose and skin at gene loci associated with risk for polycystic ovary syndrome.(XLSX)  Click here for additional data file
Genes (11): FSHB, KRR1, FSHR, RAB5B, TOX3, LHCGR, RAD50, THADA, DENND1A, ERBB3, ERBB4

Column: pone.0168870.s003.docx-0-Nearest_Gene
Caption: Diego. Associations between five SNPs not previously examined in our data (Table 1 and **S3 Table**)  Gene variants associated with polycystic ovary syndrome risk.(DOCX)  Click here for additional data file
Genes (14): HMGB3, GATA4, THADA, KRR1, INSR, ERBB3, DENND1A, FSHB, AOPEP, LHCGR, FSHR, ERBB4, TOX3, YAP1

Column: pone.0168870.s002.xlsx-S2-Unnamed_1
Caption: with several canonical pathways involved in the immune and inflammatory response (Table 2 and **S2 Table**)  Top five canonical pathways identified by gene expression patterns at each polycystic ovary syndrome genetic risk locus.(XLSX)  Click here for additional data file
Genes (10): ERBB4, DENND1A, LHCGR, ERBB3, THADA, FSHB, FSHR, TOX3, RAD50, KRR1
